Gene lists read by software from the paper's tables and supplementary files (Rummagene). Names were converted to human gene symbols, whatever the organism studied; row order is not kept.

Genes (53): CAMP SFTPD C8A CD14 IL36R MAPK8 TLR2 TNFRSF1A PGLYRP1 COLEC12 IFNGR1 TOLLIP IRAK1 PTAFR IL37 IL1A TREM1 NLRC4 IFNA1 DMBT1 NFKB2 IL1RAP IKBKB TGFB1 NOS2 CASP1 TRAF6 NFKBIA MAPK14 CHUK CYBB HMOX1 IFNGR2 IL36RN CD55 IL1R1 IRAK2 TLR4 C5 CCR3 CCL2 TLR3 LY96 IL6 TLR6 CXCR4 CASP4 IRF1 IL1B FN1 ADORA2A TNF PGLYRP3
Column: 1742-4933-9-1.nxml--Gene_symbol
Caption: with changes in gene expression, particularly of the cellular secretome (senescence-associated secretory phenotype; SASP) [**1**]  Differently expressed genes in early versus replicative senescent and CMV-infected versus untreated human lung fibroblastsCASP1CASP4TGFB1TNFRSF1AC5C8ACD55CCL2CXCR4IFNA1IFNGR1IFNGR2IL1AIL1BIL1F5IL1F7IL6TNFTLR2TLR3TLR4TLR6TOLLIPCAMPFN1IL1R1IL1RL2IL1RAPIKBKBMAPK8MAPK14ADORA2ACCR3CD14CYBBIRAK1IRAK2NOS2APTAFRDMBT1PGLYRP1PGLYRP3SFTPDCHUKMyD88NFKB2NFKBIATRAF6COLEC12HMOX1IRF1LY96NLRC4TREM1

Paper: PMC3364840
